Paper: PMC12422884
Source: Rummagene, which extracts columns of genes from supplementary tables. Genes are given as human symbols even where the study used another organism, and not in the table's order.

Column: 465TabS1.xlsx-genes_upregulated_by_miR-199a-3-2310016G11RIK
Genes (545): AADAT ABCG4 ABLIM2 ACAN ACOT7 ACTA2 ACTBL2 ADAM23 ADAMTS17 ADCY1 ADH7 AIF1L ALOX12 ALOXE3 ALPL ANGPTL6 ANKDD1B ANKLE1 ANKMY1 ANKRD29 ANKRD6 ANO3 ANO7 AOAH APBA1 ARF4 ARHGAP11A ARHGAP19 ARHGAP33 ARHGAP8 ARHGEF4 ARL13A ARMC3 ARMCX2 ARR3 ASB4 ASCL2 ASF1B ASPM ASTN1 ATCAY ATP2B2 AURKA AURKB AVIL B3GALNT1 B3GAT1 BARD1 BCHE BCL2L14 BEX4 BFSP2 BIRC5 BNIPL BUB1 BUB1B C2CD4C C6 CABP1 CACNA1A CACNB1 CADPS2 CALR3 CAMK1D CAPN6 CARD11 CASTOR2 CCDC57 CCDC74A CCDC85A CCN6 CCNA1 CCNA2 CCNB1 CCNF CD28 CD37 CDC20 CDC25B CDC45 CDC7 CDCA2 CDCA3 CDCA7 CDCA8 CDH15 CDK1 CDK2 CDKL1 CDKN1C CDKN2C CDKN3 CELA2A CELSR1 CENPA CENPE CENPF CENPH CENPI CENPL CENPO CENPT CENPW CEP57L1 CEP70 CFAP100 CFAP251 CFTR CHAF1B CHRM5 CHST1 CHTF18 CITED1 CKAP2L CLDN1 CLDN23 CLDN5 CLEC14A CLGN CLSPN CLSTN3 CNIH3 CNN1 CNTD1 CNTROB COL11A1 COMP COPZ2 CORIN CPLX3 CPXM2 CRISPLD2 CRTAP CTH CYP39A1 DACT3 DBF4 DCAF12L1 DDN DDX11 DHRS7C DLGAP5 DNMT3B DOK5 DPF1 DRC10 DSCC1 DSN1 DTL DUSP29 E2F1 E2F7 E2F8 ECT2 ECT2L EDNRB EFCAB9 EFNA3 EGFLAM EMB EME1 EMP2 EN1 ENOX1 EPHA5 EPN3 EPS8L1 EPX ERCC6L ERP27 ESCO2 ESPL1 ETNK2 EVL EXO1 EZH2 FAAH FAM110A FAM124A FAM167B FAM186B FAM81A FANCA FANCD2 FAT4 FBLN1 FBXL22 FKBP5 FLYWCH2 FMOD FNDC4 FNDC7 FOXA3 FOXM1 FZD5 FZD9 GABRA1 GAD1 GALNT17 GAP43 GARIN5A GAS2L2 GCH1 GDNF GGA2 GLI1 GM2A GNAT1 GNRH1 GPR153 GPR18 GPR19 GPR27 GPRC5C GPRIN2 GPSM2 GREM2 GRIK5 GRIN2D GRM8 GSG1 GSN GUCA1B H1-1 H1-10 H1-5 H2AC20 H2AX H3C1 HAPLN3 HASPIN HHIP HMGB2 HMGN1 HMMR HNF1A HP1BP3 HSF5 HTR3A HTR7 HTRA4 HUNK HYI ICAM5 IGFBP4 IGSF9B IHO1 IKZF1 IL12A INCENP INHBE IQGAP3 IRX4 JDP2 KCNAB2 KCND1 KCTD19 KHDRBS3 KIF11 KIF14 KIF15 KIF18A KIF18B KIF1A KIF20A KIF20B KIF22 KIF23 KIF26B KIF2C KIT KLHDC7A KLHL32 KLHL33 KNL1 KNTC1 L1TD1 LBR LCK LDLRAD3 LGI2 LGI3 LHX4 LIMD2 LIN7B LINGO3 LMNB1 LONRF2 LRAT LRCH2 LRR1 LRRC49 LRTM2 LSAMP LY75 LYPD6B LYVE1 MAGEE1 MAGEE2 MAGEH1 MAGIX MANSC1 MAP2K6 MAP3K15 MAP6D1 MARVELD1 MASTL MAT1A MATN4 MAZ MCF2 MCM2 MDGA1 MDK MELK MEX3A MEX3B MFNG MFRP MIIP MIS18BP1 MKX MORC4 MPV17L MRAP MYBL2 MYH1 MYH8 MYL11 MYO16 MYO7A MYOZ1 N4BP3 NAALADL1 NAP1L5 NCAPD2 NCAPG NCAPH NCF4 NCS1 NDC80 NDP NEFH NELL1 NELL2 NEURL1B NKD1 NLGN3 NNAT NOD2 NOG NRCAM NT5DC2 NTN1 NUF2 NUMBL NUSAP1 NXN NXNL2 NXPH3 ORC1 ORC6 P2RX1 P2RY4 PAK3 PAPPA2 PAQR6 PAX9 PCDHB12 PCDHB13 PCDHB5 PDE4C PDLIM4 PIF1 PLCH1 PLEKHG4 PLIN4 PLK1 PLK5 POC1A POFUT3 PPFIA3 PPP1R1A PRC1 PRDM8 PRODH PRR16 PRR22 PRRT2 PRSS53 PSRC1 PTPRR PTTG1 PYCARD RAB11FIP4 RAB25 RAB27A RAB32 RAC3 RACGAP1 RAD51AP1 RAD54L RADIL RAPSN RASD2 RASIP1 RAVER2 RECQL4 RENBP RFX2 RGS2 RGS9BP RHBDL1 RINL RIPK4 RNF180 ROR2 RPS4Y2 RRM2 RTL3 RTN4R RTN4RL1 RUFY4 RXRG RYR1 SACK1D SAMD10 SCN3A SCUBE1 SDC1 SEL1L3 SELE SEMA6B SGO2 SH3BP1 SH3GL2 SH3RF3 SHANK3 SHBG SHCBP1 SKA1 SLC12A8 SLC16A8 SLC27A6 SLC50A1 SLC6A13 SLC6A14 SLC6A17 SLC7A4 SLC7A9 SLC9A5 SLCO1C1 SMC2 SMC4 SMTNL2 SNAI3 SORD SPAG4 SPAG5 SPATA20 SPC24 SPINT2 SPOCK2 SPRN SQOR SRI STAB2 STAC STK32C STMN1 STXBP2 SULF2 SUSD2 SV2C SVOP SYBU SYN2 SYNGR4 SYT1 SYT13 SYT14 SYT16 SYT9 TACC3 TBX4 TCEAL3 TCEAL5 TEAD2 TEAD4 TEKT5 TERT TEX9 THBS3 TK1 TM6SF2 TMEM125 TMEM150C TMEM169 TMEM171 TMEM25 TMEM72 TONSL TOP2A TOX TPX2 TRA2A TRAIP TRIM66 TRO TROAP TRPV1 TRPV4 TSNAXIP1 TSPAN13 TSPAN18 TSPAN33 TTC29 TTPA TUBE1 TWIST2 TYMS UBE2C UBE2T USHBP1 USP43 USP50 USP51 VAT1L VWC2 WDHD1 WDR62 WDR90 WNK2 WNT7B WRNIP1 WSCD1 WSCD2 WWC1 XKR8 YBX2 ZAR1 ZBED3 ZCCHC12 ZCWPW1 ZWILCH

Column: 465TabS1.xlsx-overlapping_genes-ALOX12
Genes (74): ANKLE1 ANKMY1 ARHGAP11A ARHGAP19 ASB4 ATP2B2 AURKB BARD1 CCNA2 CCNB1 CDCA2 CDCA3 CENPA CENPE CENPF CENPO CENPW CKAP2L CLSPN DLGAP5 DTL E2F7 E2F8 ECT2 ERCC6L ESPL1 FAAH FAM167B FANCD2 HMMR HTR3A INCENP IQGAP3 KIF11 KIF20A KIF20B KIF22 KIF2C KNTC1 LGI2 LRR1 LRTM2 LYVE1 MAGIX MKX NCAPG NCAPH NEFH NELL2 NEURL1B NUSAP1 PIF1 PLIN4 PRC1 PRRT2 RACGAP1 RAD51AP1 RNF180 RRM2 RXRG SACK1D SHCBP1 SKA1 SLC9A5 SPAG5 SPC24 SYT9 TACC3 TOP2A TRAIP TROAP UBE2T USP43 VAT1L
